Gene lists read by software from the paper's tables and supplementary files (Rummagene). Names were converted to human gene symbols, whatever the organism studied; row order is not kept.

Genes (35): PKD1 ZEB2 DHCR7 EHMT1 CHD7 TBX5 BCOR ROR2 UBR1 ABCC9 OFD1 ESCO2 KAT6A NSD1 SMAD4 TFAP2B EFTUD2 FMR1 PTPN11 STRA6 HRAS RAB23 NIPBL NEK8 KAT6B RECQL4 FBN1 KANSL1 CDK13 NPHP3 SALL1 NF1 CHD4 ADAMTS10 FOXC1
Column: v1.xml-Table_3-Gene_s

Genes (21): CRELD1 MYBPC3 NOTCH1 GATA5 NODAL MYH7 TAB2 CITED2 TBX20 TBX1 SMAD6 MYH6 HAND1 GATA6 MEIS2 SMAD2 HAND2 GATA4 ACTC1 TBX5 NR2F2
Column: v1.xml-Table_4-Gene

Paper: PMC7280080
